Paper: PMC11794430
Source: Rummagene, which extracts columns of genes from supplementary tables. Genes are given as human symbols even where the study used another organism, and not in the table's order.

Column: 41467_2025_56524_MOESM1_ESM.pdf-1-Target
Genes (13): CCL2, CCL3, CCL4, CLEC4E, CXCL10, CXCL2, CXCL8, IL10, IL18, IL1B, IL6, NLRP3, TNF
